Paper: PMC8217370
Source: Rummagene, which extracts columns of genes from supplementary tables. Genes are given as human symbols even where the study used another organism, and not in the table's order.

Column: v1.xml-Table_2-Gene
Genes (7): CACNA1S, CYP2C19, CYP2C9, CYP2D6, RYR1, SLCO1B1, VKORC1
